Paper: PMC13728159
Gene lists read by software from the paper's tables and supplementary files (Rummagene). Names were converted to human gene symbols, whatever the organism studied; row order is not kept.

Column: v1.xml-Table_1-Neurologic_Level
Genes (5): C4A, C5, C3, C6, C7
